Gene lists read by software from the paper's tables and supplementary files (Rummagene). Names were converted to human gene symbols, whatever the organism studied; row order is not kept.

Genes (6): TNFRSF8, ERBB2, CD22, TACSTD2, CD33, CD19
Column: 12929_2025_Article_1190.nxml-Table_4-Target

Paper: PMC12606834
